Paper: PMC12721125 (part 122 of 164)
Source: Rummagene, which extracts columns of genes from supplementary tables. Genes are given as human symbols even where the study used another organism, and not in the table's order.

Column: peerj-13-20467-s006.xlsx-c5_go_v2023_2_Hs_symbols-Unnamed_570
Genes (294): SLC16A7, LAX1, WAS, NHLRC3, HMG20B, GCGR, PCYOX1L, SUPT4H1, HLA-G, RC3H1, SLC11A2, SNX9, MED9, GBGT1, GSK3B, PLTP, SLITRK6, PPARG, VEGFA, NEUROD2, SPTLC3, GALNT3, FXYD1, HTR3A, CATSPERH, PINK1, KRTAP4-5, TIAM2, L3MBTL2, NCK2, RGL3, TEC, TKT, GP1BA, IL22RA2, WDR41, IQCE, OPA1, GH2, THOC1, RASGRP4, VPS37B, SEC31B, GLA, NAPA, HLA-DMA, SLC4A2, SACK1D, SOBP, PARP2, NAPSA, GOLGA8J, SLC38A1, RBM23, PEX2, MIIP, TMPRSS12, PAX6, TNFRSF10C, TYW1, SLC40A1, MGA, RAD21, MAFG, SMPD3, GIP, PLEC, NOVA2, STX12, GLYAT, KLHL15, OPRK1, GPR137B, PTPN13, POU5F2, RTP5, IL1RAPL2, SLC35D3, KIF21B, OBSCN, NR2F6, TIRAP, SPINT1, TPCN1, SIAH1, MRPL45, PPIA, GFAP, STMND1, FUT7, PIK3R3, NEK7, THEM5, PRKD1, RAB8A, PTPN11, STAU2, GHR, SKIL, SLIT2, S100A7, NBEAL2, IL1A, PALS1, TREM2, KDM5B, FMR1, GOLT1B, NONO, OR51E1, VCX, RAB17, PAK4, PACSIN1, FOXO3, ING2, OLIG3, LGALS9B, PNP, REXO4, RACK1, NELL1, H3C3, SLC36A3, FASTK, TACC3, PPP3CC, MALRD1, RNASE10, DPYSL5, PTGES3, SOHLH1, SYNPO, HOXA7, PLIN5, MYL2, PFN4, INSM2, MED11, GATA1, ST6GALNAC4, RHO, PRCP, NES, KRT37, TRIM46, HLA-E, ZNF692, MAP4, TRIM28, MAPK8IP2, FBXO15, MPL, MAP2K2, PRC1, FOXK1, GRPEL1, MRPL20, POMC, PTEN, PAFAH1B2, MRPL4, TRMT11, LRRC8C, MAPKAPK2, UBE2L3, ZNF655, PRMT6, PCM1, MAFB, ITGA5, XK, NPY, MEIS1, WDR59, PRNP, SPSB3, IL18, NUS1, PCGF5, TSFM, MECP2, TRPC3, NT5E, TSC1, UBR5, POTEF, MT-ND2, OSBP, MAP3K7, KCNH8, IQSEC1, TRPM1, SELENOS, MAP2K1, NFKBIZ, LRRTM1, RUSC1, IL4, NSD2, POLR2M, TCF12, XRCC3, NVL, MSN, MELTF, TNNI1, XRN1, IGF1, PLCG2, GBP4, NGFR, EYA4, NR1H4, GDI1, MFRP, GRHL3, RELN, USP13, RYK, PIK3CD, PTPN1, IRS1, IFT52, POLR3D, TET3, PHF6, IL13, HDAC2, RAB37, SDCBP, LGMN, NFE2L2, IDUA, MAN2A2, OR51F2, LYL1, VRK3, PLAC8, WNT16, SPRY2, VGLL4, WFS1, TAMM41, TEX11, USP25, PIK3CA, FLOT2, PRKG2, MIB1, POLR3A, THBS4, JTB, TRPC1, RFX3, IL2, IRAK1, PTPRB, TGM3, TMEM250, STK3, TRAF7, LILRB2, PRKCI, PIEZO2, MAPK15, ERBB4, HNF4G, NOTCH1, FZR1, TFRC, FRMD1, KRT19, SANBR, XCL1, LPO, GCLM, RBBP6, NR6A1, KANK1, PI4KB, HPCA, FNBP1L, HERC4, RAD9A, SSNA1, ISG20, HIVEP3, RAF1, SMAD1, NAV3, TCF7L2, TNFSF11, TGFBR3

Column: peerj-13-20467-s006.xlsx-c5_go_v2023_2_Hs_symbols-Unnamed_571
Genes (294): PACSIN2, NSMCE1, MAML1, GABARAP, TIFAB, POLR3F, KRT8, LTF, PPP3R1, PARP3, NEO1, MRPL46, RIBC2, POTEI, SLC45A3, MANBA, NT5M, UBE3A, PALS2, PDHA1, ST6GALNAC5, SLC41A1, PRNP, TESPA1, MICAL2, OSM, HJV, RAMP2, PARP6, TIAM1, NFAM1, NEUROG1, MAN2B1, ISG15, ETS1, MFSD2A, PDCD10, SPRY3, IL1B, LRRC8D, WDR77, TIAL1, DSE, OR51E2, SASH3, MRPL21, MAPT, RAF1, SOD1, MYL3, PRKX, NFKB1, HTR3B, PPID, PRPF19, HMGA2, VHL, TYW2, PIK3R5, HLA-F, ITCH, TNP1, PLD2, STRAP, GLYATL1, VPS25, WEE1, PTRH2, IL5, USP20, NCAPG2, PIAS1, FAM9A, GCH1, MAP9, NPY1R, SKOR2, RAB38, IL23A, RAD9B, IL33R, NHERF1, GOLGA8K, HLA-DMB, GUCY1A1, GBP1, IQGAP1, YTHDF1, PODXL, F2R, HPN, WNK2, FUT9, H3C4, SLN, NR2C1, GDNF, SLC6A4, KANK2, SUV39H1, TRIM3, TEX12, ZNF830, SPSB4, PLAT, MEIS2, PPEF2, GBP5, KRTAP4-6, INPP5F, SIRT1, MRPL40, POR, NRIP1, VPS37C, HNMT, GC, PCNT, TLE5, FOLR1, MED12, SERPINA12, SLC17A3, PGAM2, SEC61A1, S100A12, PRICKLE1, IGF1R, PACRG, METTL21C, THOC5, GALP, TMIGD2, RCN1, KDM7A, WAC, POLR3A, RFWD3, PIWIL1, SNCA, FBH1, LGALS9C, ITGAX, PAFAH1B3, GLB1, IL15, FRMD6, SMAD3, NARS1, GOPC, KRT38, POU6F1, RGL4, S1PR1, RNASE11, NF1, EEF1A2, NINJ1, GHRL, GRPEL2, TAF1D, OC90, RAC1, USP26, IFT57, GHRH, HECTD1, NBEAL2, TNFRSF12A, RFX6, PINX1, XRN2, POLR3B, SLC38A1, RAD21L1, IQSEC2, GCN1, TYW1B, PLK2, UCP1, RBM24, FBXO17, TGFB1, STAT1, GRWD1, TJP1, MED1, TREML4, LBP, RCC2, TRPM2, TRPC4, TMEM67, RC3H2, PTPRC, FOXO4, KLHL20, MAG, KCNIP1, NVL, GHR, MGAT2, SLC1A1, MAN2A1, SYT11, ONECUT1, PTPN2, RAB18, NOS3, KCTD20, LILRB4, TRPC3, GP1BB, STK4, IRAK2, HOXA9, PAXIP1, IL20, MAPK8IP3, MAP6, TCF7L2, TPCN2, MRAS, WNT2, PAK5, HERPUD1, PLP1, SOX9, GPR55, WDHD1, LHCGR, PTGS2, INSR, FOXK2, GIPC1, STX16, RWDD3, TUT4, TIGAR, IER3, KIF22, TBPL1, RERE, MAP2K2, NIBAN1, TH, MEN1, SMAD4, PRSS21, SPINT2, SELE, FOXL1, NOX4, L3MBTL3, HMGB1, SPTSSA, MINK1, MT-ND3, YWHAE, TREM2, LRRC47, PIGF, SOHLH2, MAP4K2, PTPN23, MTERF3, XRCC5, RUFY3, TEX15, PCLAF, PIK3CG, NOTO, TCIRG1, WDR45, PRKCZ, TRIM58, MAP2K7, TNNI2, OPRL1, SUGT1, TSC2, NCKAP1L, SLC4A4, NR3C1, TNFSF13B, GATA3, PIGR, PMP2, OAZ1, PRDM14, OR51G1, PEX26, FN1, FXYD2

Column: peerj-13-20467-s006.xlsx-c5_go_v2023_2_Hs_symbols-Unnamed_572
Genes (289): GP5, RFXAP, MAP2K1, KRTAP4-8, IL21, SUPT5H, HLA-DOA, SPRY4, TRIAP1, KLF1, TFRC, THY1, LIF, PPIA, SMAD4, IL23R, RFX4, NF2, HLA-G, TRIM31, SPATC1L, SLC7A5, TIMELESS, TNNI3, PDCD10, MTERF4, PKN1, PRKDC, KLHL22, ITGB1, PPP4C, TFAP2B, YWHAH, TMEM80, KIF23, PTPRF, KDM4D, QTRT1, TNFRSF1A, MRPL41, LRRC8E, POU4F2, LIME1, NEU4, PTPN22, PLAU, PIP, MFSD8, PPP3CA, NMNAT2, NIBAN2, KCNIP2, FBP1, TEX14, POTEJ, HNRNPU, HERC2, EVL, FOXO3, RILP, GBP6, GABARAPL2, UBR5, FRMD7, WNT1, SLC7A10, FOXN1, WEE2, UFL1, ST6GALNAC6, TRIP11, GSC, NR3C2, INS, PNPLA3, MAPRE1, WBP2, KRT39, ZPR1, SBNO2, NSUN2, NPY2R, GUCY1B1, TFAP2C, RAD23A, KAT2B, H3C6, GPR65, IQSEC3, GJC2, RHCG, TNP2, MRC1, PDHA2, SQSTM1, RAC3, PCM1, WNT2B, SLC1A7, PJA2, MED12L, POLDIP2, MANBA, NPR2, RBM25, TLL2, POLR3C, IL5RA, STK40, NFATC3, ODF2, NSMCE2, TAP1, IL36R, TRPM3, PRKCA, PDE4DIP, LY6D, OXR1, PAFAH1B1, NKG7, FXYD5, FABP1, PIAS3, GEMIN4, IRAK3, SLC1A3, MICOS10-NBL1, TRIL, MED25, ODAM, GLYATL1B, WDR45B, PANX1, SLX1A, GOLGA8M, LCK, ITGAM, STX1B, SASH1, PCSK1, MGAT4A, RELA, MAP6D1, GCDH, NPHP1, MRPL47, OPRM1, IL2, RAP1GDS1, SOX6, GCK, TIE1, SYT4, MAPK1, PTPRA, IL15RA, RNASE12, PAX9, ONECUT2, IL38, HLA-DRB1, MARVELD3, TSHZ1, MEIS3, MYL4, IFT74, GHSR, WIPI1, NOTCH1, MAP2, NCAPH2, FNDC4, OR51F1, PSEN1, POU6F2, SLC4A1, PACSIN3, NFIA, SARS1, SIRT2, WDR33, DSEL, RAP1A, PLK3, NCF2, EEF2, FOXP1, PGM3, RAE1, USP5, MAP3K13, VPS37D, HTR3C, IFI27, MAP2K5, SLC38A2, PRSS16, PEX3, SAE1, SMO, SLC41A2, TNFSF18, GDPD5, TJP2, REG3G, TNK2, LAMA3, PIM3, MT-ND4, PAIP2, HEY1, FBXO2, HOXA2, TYW3, PAK6, TRMT13, TRPC4AP, GKN1, HPSE, SOD2, TDG, FAM9B, PIGG, INTS13, GHRHR, POLR3B, SERPINE1, HOXB1, SEPTIN8, RCN2, MEPCE, TLR4, NAV2, STAU2, HMGB2, NDFIP1, USP27X, OAZ2, L3MBTL4, MRPL22, SPTSSB, FOXB1, GATA4, GOSR1, NTHL1, HMGB1, PTK2B, POLR3G, PAX2, PIK3R6, WARS1, PRDM16, SRF, GBP2, PTH, GSDMD, TUT7, THEMIS, SUV39H2, FXYD3, OR51G2, SOAT1, TPT1, SESN1, GLDC, TECR, YBX1, ISL1, XRCC6, TOM1L1, TRPC6, SUN1, NFKBIA, PLD4, LTA4H, RGP1, IGF2, LIPA, MARVELD2, GAREM1, MAPK12, SLC39A12, MAP3K7, NR2E1, RAB19, PRSS41, PLPP1, RAB39A

Column: peerj-13-20467-s006.xlsx-c5_go_v2023_2_Hs_symbols-Unnamed_573
Genes (288): PDGFRA, THOC1, TSG101, TNNI3K, TMED2, MYL9, MAP6, IFT80, MAPK14, MRPL15, PLXDC1, TREM2, GPRC5A, FOXD1, HTR3D, LANCL2, MGLL, TGFB1, RELB, NR4A1, TRIM11, TIMELESS, NLRC3, ST8SIA1, FOXO1, RAP1GAP, PPARA, MB, GFAP, NOCT, FCSK, POLR3D, POLR3C, HNRNPU, PAX6, LILRA2, MGARP, YME1L1, RAB1A, MED13, LY6G5B, MAP9, SCART1, MRPL48, GCKR, FRS2, GIT1, TRPM5, SMURF1, TRPM4, GOLGA8N, PTH1R, LAMB1, IGFBP3, NPTX1, TTC39C, TNFSF4, MICU1, OXSR1, SUN2, MBD4, ORAI1, MLLT6, MRPL23, ZDHHC15, NPHP4, FADD, FAM9C, EEF2K, PANK2, SIX5, YWHAQ, PDCD4, PIGN, KIF24, SSBP3, PGR, WTIP, NEURL1, NFATC4, KDR, SERINC1, TK1, LCP1, TRPC5, STMN2, TEX15, ROCK1, RHOA, RGS10, GLS, NOTCH2, TIFAB, GAS1, DTYMK, MAPK3, HMGB2, SASH1, SLIT1, SLC4A4, ITGAX, RELA, RANBP1, MLH1, NFIB, PANK1, MTM1, VPS4A, WASHC1, NSMCE3, RNASE13, GAPDH, MAP3K4, SLC38A3, NTSR1, SRC, TYW5, STAM, LRRK2, POSTN, TNFRSF1B, SFRP4, PSEN1, SMAD7, IL22RA2, RAP2A, NCOR2, PAK1, TRIM32, NECTIN1, KLF10, IFNG, QTRT2, GATA6, TAB2, WDR47, MEF2A, IRS1, PTPRJ, RAD23B, HAP1, HOXB13, RCN3, KAT5, LTC4S, IRGM, PALB2, HRC, HLA-DOB, SP1, NCKAP1L, MBP, GSK3A, MRPL42, MAP2K5, WFS1, SORCS3, KRT4, PPP3CB, IRAK1, UCN2, PRKCB, FPGS, UFM1, NFKBID, WDR48, MFAP1, TRDN, PSEN2, POGZ, SLX1B, OR51E2, ONECUT3, FOLR2, GOSR2, RAB3A, PTPN6, SYNCRIP, WBP2NL, GK, PINK1, SLIRP, PRDX1, INSL3, FXYD4, OR51F2, GLA, TFPT, OAZ3, ITCH, TMEM97, FOXRED2, NCAN, NR2E3, PILRB, PLAUR, FYB2, MKKS, OGN, NUF2, IL1RN, SPDYA, IL20RA, PKN1, MAP3K3, TRIB1, GBP7, PITPNM1, PRP4K, PCSK9, SAMM50, PTN, SLC29A1, PCNA, PPM1L, SESN2, HFE, SRD5A2, TAPT1, NPY4R2, HEY2, TFF2, FBXO21, KRTAP4-9, STX3, SORD, LONP1, PRMT1, PON1, PANX2, EVX1, HOOK1, YBX3, H3C7, TYMS, KLHL25, TIPIN, GLYATL2, IL17A, HOXC10, LIMK1, PLPP2, PDHB, ITGB3, SERP1, GSC2, TNIK, TRMT1L, NIN, GHRL, MAPRE2, IL6, MT-ND4L, WNT3A, GP9, GDE1, GBP3, SLC41A3, ZW10, PPP4R1, RHEB, PTPRD, IL20, INTS3, MAP2K2, UVRAG, TOPAZ1, NDRG2, RGS1, PEX5, STRA6, USP28, SLC2A10, RILPL1, TACR1, IL26, TEAD2, PIAS4, HLF, RBM26, TMEM102, WNK1, PLPP4, NFATC1, RASA3, HERC4, GEMIN5, KCNIP3

Column: peerj-13-20467-s006.xlsx-c5_go_v2023_2_Hs_symbols-Unnamed_574
Genes (294): MKS1, TLE6, WRAP53, NF1, PCDH1, ST8SIA2, RAPGEF2, SPHK2, GLG1, KIF25, PTPRO, UCN3, HM13, KRT40, SRD5A3, MICALL1, RFFL, PLSCR1, LSS, SAT1, ROBO1, NFATC2, PLAA, TLR4, RAD50, NPC1, MRPL43, NOD2, SNAP25, YTHDF1, HLTF, FSHR, FTO, LCP2, KCNIP4, GCG, GFAP, PHC2, MAP4K4, OSBPL8, IL2, MLXIPL, NSMCE4A, ITGB8, TGFBR2, VCP, PPARD, STAM2, MICU2, FOXG1, HOXB2, LYPLA1, PDHX, POLR3D, NFKBIL1, H3C8, ZDHHC17, RB1, MC1R, PPP1CB, ROCK2, FANCA, NECTIN2, NPHS1, POLE3, TRIM23, PPP5C, PRMT5, TRIB2, PARM1, MAPK15, PTPRF, NLRC4, TRIM24, PMM1, GDPD1, GLYATL3, THTPA, SLC45A1, IL27, RCVRN, GPAM, INTS7, TACO1, TNFSF8, TACR3, KLF11, FER, GCH1, OR51I1, IL6R, TRIM33, MMGT1, HLA-DPA1, TMSB15B, SESN3, RFTN1, MT-ND5, IL20RB, SYNE2, LY6G5C, GOLGA8O, TFIP11, IL17D, GPRC5B, PIN1, TNNT2, TSPAN13, SAR1A, PALLD, NUMA1, SLC38A4, MBD2, FAF1, RAB1B, SLC30A1, RGS14, INSM1, TRPC6, DUSP12, SREBF1, UCN, ZWILCH, WIPI1, RHOA, MAP2K3, GAS1, TP63, OGT, PAPPA2, TRIM15, IRGM, GHSR, GLS2, TGM2, HOOK2, OLFM4, NINJ1, GFI1, RAPGEF1, LILRA5, ST14, MED14, MSC, RNASE2, GK2, WNK2, TRPM5, PANX3, SYT1, STX4, TULP3, TBC1D31, PSMA1, LIPA, UFSP2, OR51G1, SERPINA5, SPECC1, LPIN1, PRSS55, OSBPL7, HOOK3, TAB3, PDCD10, LAMB3, PTPRC, USP29, POLR3E, TMEM100, KLHL3, PTK2B, GBP4, HTR3E, PPT1, RBM4, FXYD5, TRMT2A, RAB3D, MGA, RBM27, IKBKB, HERPUD2, NFAM1, SERINC5, GJA1, TNFRSF25, TMPRSS4, WWC1, EXT1, WDHD1, PRPS1, PJVK, TRADD, PEX5L, WNK3, PLPP3, NCSTN, WDR6, NHERF1, MAPRE3, SPPL2A, SPHK1, GSK3B, MEN1, NFE2L2, MEF2C, IRS1, PTPRA, WDR81, TIGAR, PTK2, IFT81, PLCB2, ITGA3, FYN, MARCHF1, EEFSEC, PCNT, SLC5A6, MAP2K6, FOS, PPARGC1B, KCNB1, SLIT2, GP2, SMAD1, NPY5R, MCCC2, TLX2, SMARCA2, LARP1, TSNARE1, PKIA, HMGN5, SLX4, HOXC8, NR2E1, GSX1, TK2, NUDT10, HSPA5, PPARA, PIGO, WNT5A, PDCD6, RILPL2, GAS2L1, KRTAP5-1, NR2F2, STMN3, PRDX2, FOXO3, MAPK8IP1, SCIMP, MRPL49, TOGARAM1, YTHDC2, PAX8, OSR1, RGS10, MYLIP, MAP3K20, PRKDC, MAPK1, SFTPA1, MRPL24, KIF14, SDE2, JAGN1, FBXO24, IKBKG, PIP5K1C, NCOA6, IL23A, SLC2A12, SKIL, URB1, RAB11FIP5, P3H2, TFR2, GCLC, PDGFRB, NR4A2, HEYL, MTMR3, SMCR8, PANX1, HAPLN1, MICU1, ITFG2, IL21, NCKAP1, VPS4B

Column: peerj-13-20467-s006.xlsx-c5_go_v2023_2_Hs_symbols-Unnamed_575
Genes (291): SMAD3, GZMB, PLA2G10, STX6, NFATC3, GLYCTK, GOLGA8Q, TMEM250, RGS11, PDCD5, TGFB1, HLA-DPB1, ITPKA, P3H3, EFL1, SLC6A8, PSMA2, TACC1, TAF15, KIRREL1, FES, F10, TRIM25, MYLK, FANCD2, LTC4S, MAPK11, GLMN, PKIG, IL6ST, FBXO25, MAPK14, PPP3CA, KRT5, SCN11A, GCK, IFT88, PDIA2, PSCA, GFRA1, MICALL2, USP3, MARCHF11, PPY, GSX2, SLITRK1, NDEL1, MAPT, MIDEAS, PAQR5, MEIS2, OTC, RNASE3, SLC19A2, LPXN, HOOK3, NDFIP1, ITGA1, PDLIM1, PKD1, NUDT11, MEOX1, GMFB, REG4, MAPKAP1, HTR4, NF2, SPG11, POLR1E, RAB35, HESX1, ZFYVE27, SMARCA4, UBASH3B, TPGS1, TNFSF10, IL10, KRTAP5-10, VPS51, SMAD4, TKT, ZWINT, PTPRQ, NR3C1, TRPC7, RGCC, TTL, FTSJ1, WNK3, SNX1, HMOX1, RFPL1, FUS, PI3, MAPK15, PDCD6IP, POLR3F, IQGAP1, PTK2B, TBCCD1, ITGA5, IL23R, P2RY11, NFKBIZ, FOXP3, PPM1F, YTHDF2, ISCU, MAPRE3, MLH1, HOXD1, RBM28, TERF1, WNT5B, THBD, RPRD1A, SREBF1, OAZ3, PINK1, NCOA1, MT-ND6, SPN, LARP1B, NIPBL, PPP1CC, HFE, PIK3C2A, TNC, UHMK1, WIZ, PRICKLE1, JAK1, PDCD11, DUT, ROBO2, SLC2A4, PTPN3, KLHL40, MRPL27, HMBOX1, TRAF1, TMEM65, FXYD6, GPC3, SLC38A5, IL17F, ST8SIA3, GID8, TWIST1, GCLM, TK1, SAR1B, RAD51, PRPS1L1, HSPD1, HAPLN2, OR51G2, MICU2, TSC2, MAP6, GBP5, SNCA, TADA2A, LARGE1, RAPGEF2, RNF38, TMED2, IL23A, WDR13, TIMELESS, NFKB1, MMP9, HOXB3, SENP1, TRPM6, ITGB1BP1, PRMT6, FOXJ1, TMSB15C, GAS6, OR51I2, TNFSF9, NKD1, NOLC1, MST1R, LDLR, PEX6, MAP2K4, IL20, PTPRJ, IL21R, SGCZ, PDCL3, KCNJ1, SFRP1, NLRC5, PARP4, MRPL50, MMP14, RAPH1, RILPL1, RBBP8, URM1, TRIB3, HMGB1, PPFIA1, PCSK9, SRD5A3, SLC4A10, TRIM34, NFAT5, PMM2, FAIM, WWC1, OOEP, RAB32, NR4A3, SFTPD, ZGRF1, GDPD2, MTOR, WDR91, NR4A2, PLPP6, GLUD1, GPER1, LPIN2, POLR3E, TANC1, TPM1, MDK, RAB44, PPP6C, VDAC1, LY6G6C, KIF26A, OSR2, NT5E, GFER, PLK1, RING1, PBRM1, TRMT2B, SLC45A2, INSR, WRN, PRMT2, PLD1, IL2RA, MCEE, LILRB1, WDR81, NPM1, TFPT, OPTC, TLR8, FYN, RFX6, KCNC2, TRPA1, HOPX, IKBKE, STMN4, UCP1, MED15, MRPL44, SPPL2B, NECTIN3, MAPK1, ST8SIA6, SERPINB3, PARD3, PTPRD, MC1R, PARP2, SCG2, WWC2, PPARG, STT3B, KLF12, FZD4, SRMS, LYPLA2, GK5, H4C1, GPSM1, TNP1, MICU3, FOSL1, UGT1A1, PPARD

Column: peerj-13-20467-s006.xlsx-c5_go_v2023_2_Hs_symbols-Unnamed_576
Genes (290): FANCI, TFDP1, PRAM1, TINF2, NR1H2, TRPM7, IFT54, UCP2, H1-5, GMFG, YTHDF3, WDR82, SEC24B, KCNE1, UPF1, THBS1, VGLL4, IQGAP2, NPPC, FZD1, PIK3C2B, IP6K3, MLST8, KIF26B, USB1, TMEFF2, HEXA, MED16, OTOL1, IL23R, PLEKHO2, PDCD6, TARDBP, MARK4, GCNT1, PTEN, KRT6A, TBCD, LRCH4, LARP4B, PPP2R1A, NTS, HNF1B, KIRREL2, HSD17B12, PLA2G12A, TRPC1, MARK1, RGS16, RAB20, SLC22A14, TWSG1, GDF15, FOXO6, ZNF365, ROGDI, MLH1, RAB5IF, PDHA1, PDIA3, ST3GAL1, GAS6, SNX2, IL11, NT5M, GFRA3, HOXA11, OTP, NECTIN4, PKD1L1, SCARB2, PARD3B, SPRY2, MAP2K5, TRIM3, NR3C2, HLA-DQA1, KLHL42, ITIH1, REPS1, MECP2, IL7, HGF, PRDM1, GDPD3, TUBA1A, LILRB2, MFN1, PPARGC1B, PLAGL1, TNFRSF1A, F11R, HOXB4, STUB1, NKX3-1, PTPN6, PRPS2, SYT17, IL24, STX1A, TNKS, MEN1, PDCD6IP, OXTR, SGIP1, PAQR7, WNK4, UNK, JAK2, TMEM98, SS18, OCA2, GNPAT, PCID2, PPARG, PSMA3, GPX1, POLR3F, UBQLN1, PNOC, ITPKB, PRMT5, WNT6, IL17RA, MAPK3, FGFR1, TRMT44, NFATC1, MALRD1, NLRP1, ROM1, SNCA, P3H4, SMAD4, RPRD1B, RFPL2, HAPLN3, GIP, MAPK1, WIPI1, IGF2R, IL22RA1, KLF13, RGN, HTR5A, RIF1, SLC6A1, MRPL51, NCOA6, GLMN, MVB12A, MRPL45, NFATC4, HORMAD2, PAWR, NLGN1, NDP, ST8SIA4, GFI1, WWC3, SLC38A7, SGTA, LEF1, MEOX2, PPHLN1, SENP2, PRKAA1, NUDT12, PPP1CB, PEX7, NRCAM, GGA3, RBM3, PTPRT, PPM1B, MACO1, WNT5A, MOV10, ITGA8, KCNJ10, P2RY12, PDLIM5, RBL1, TK2, RNASE4, HTR2A, ITGA3, PDXP, FBXO27, PML, SPPL2C, PPP3CB, NR5A1, GMFB, PURA, RASAL1, TACC2, VRK1, OPRM1, WWP2, LPIN3, HOXD10, SLC30A7, MAPRE3, POLR3G, MRLN, TPPP2, WWC2, PROC, PKD1, PTPRN2, UBE2L3, KRTAP5-11, PIAS1, SMARCA5, TNFSF12, PTPRK, FZD7, USP30, TANC2, GLUD2, PTK6, GOLGA8R, TMSB4X, MT1X, RMI1, NPM1, TIRAP, MMP19, MYLK2, NDUFC2, FOSL2, PPM1E, TNR, LY6G6D, GTF2B, GCC1, SREBF2, IL33, TOB2, H4C11, ITGA1, FURIN, STIL, TRPM1, MID1, NFKB2, MICOS10-NBL1, FAIM2, RAD51AP1, MAPKBP1, TADA2B, GPIHBP1, TOP1, WRNIP1, RILPL2, SNRNP70, GBA1, PLSCR1, RASL11B, SGCB, TRDN, TRIM35, SLC45A3, DYRK2, IL18, LATS1, MCOLN1, FUT8, SMURF1, SERTAD1, IL21, SMARCB1, EFTUD2, FRRS1, PPT1, PDE4B, PDE2A, HMGA1, TGFB2, TRAF2, NINJ1, RAB5C, STX7, SCNN1B, ZNFX1, MRPL28, TRIM21, SPTBN2, MARCHF2

Column: peerj-13-20467-s006.xlsx-c5_go_v2023_2_Hs_symbols-Unnamed_577
Genes (290): REPS2, HOXD3, F2R, SELENOK, GIPC1, MINAR1, PDE3B, TFDP2, RORA, MLXIPL, HOXB5, PDGFB, GDPD4, FAM162A, PYCARD, SOS1, SPPL3, RAB7A, WWC3, IQCF1, YES1, OR51L1, GOLGA8S, GDAP1, PTPRO, SMAD6, UCP3, MEF2C, KIT, HEXB, NRDC, POLR3GL, KCNJ11, WIPI2, HACL1, NFKBIA, PDIA4, ZRANB3, STX8, ROPN1, NUDT13, RBM34, LRRC14, GPR107, GMFG, MMD2, MARK2, MT2A, USP36, MYO10, NR5A2, HLA-DQA2, P2RY6, TAOK2, POLR3G, H4C12, RELN, KLHL8, EGFR, GRAMD4, TOMM70, IL22RA2, OR51I1, SYT2, MAPT, GDF5, RHAG, GHSR, PSKH1, PPP5C, TRAF3, P2RX1, MAGT1, GCLC, ROBO4, PKD1L2, SH3BP1, ITSN2, TP53, LY75, TOP1, RGS2, IL1A, MID2, POLR2M, PLSCR3, RNASE6, SMARCC1, HGS, MRPL3, MAPK8, PANX1, KCNH1, ST3GAL2, XBP1, NLRP10, KIF27, TRPC3, PPM1F, MRPL52, IL22, STK3, FUT1, ITGA9, XAB2, TARS1, LARP7, PDCD6IP, IL12A, SQSTM1, NRG1, NR4A1, TXNRD1, PPP1R9B, PPP2CA, WWTR1, NODAL, PPP3CC, SLC39A1, WRN, HTR6, TGFB3, YWHAH, TOP2B, GHRL, PTPRC, LEP, NCOR2, SNX18, PLK1, USP31, SLC6A11, HAPLN4, UBE2N, MMP2, FZD10, SCFD1, TRAPPC14, NLRC3, MGAT1, NEGR1, PDE4D, ITGA6, GTPBP10, FANCM, PIK3C2G, JAK3, MDK, TKT, NEU1, PLA2G12B, RBBP4, RFPL3, PSME1, PBXIP1, SORD, MED17, PTK6, NEDD9, TREX1, GATA1, SH2B2, TCEA2, SRR, PPT2, FRMD7, GIT1, LATS2, FSHB, TLR3, MTTP, SLC45A4, HTR2B, FGFR2, GLYCTK, UBR3, SLC34A1, TRIM31, GOLPH3, PPM1D, MAPK14, MARCHF7, PCK1, LPL, MRS2, PKD2, KRTAP5-2, VTA1, HOXB4, PPARGC1A, SEMA3E, GAS6, IL37, RPRD2, MRPL13, GNAI1, TNF, PDHA2, STX1B, RBL2, NFE2L2, WNT7A, PFDN1, KRT6B, MASTL, MARCHF3, ODAD3, IQGAP3, PTX3, EARS2, FOXF1, PLG, IL7R, GLUL, HNRNPK, TMEM100, RAD51B, TRIM32, P4HA1, PREB, UPF1, PROX1, LIMS1, SLC22A16, TNFRSF1B, UBB, STAP1, HSPA2, SFN, TRPM2, MAP3K3, MAPK7, SENP5, RAB21, GPLD1, PICK1, PPP1R12A, GCC2, KLF14, OR51E2, TRMT5, NFATC2, ST8SIA5, MLLT1, VIP, PSMA4, XPC, SMCR8, FXN, TRIM27, THEMIS2, TOPORS, NTHL1, IL1B, OTX1, FXYD7, RMI2, SNAP25, PHB2, PRDM15, PTPRS, MEPCE, PTPA, NLE1, IL3, TACC3, TNKS, RIGI, PRKAA2, PELO, ITIH2, NTSR1, HMGA2, TRPM8, MESP1, NSUN3, SPTBN4, HOXA2, FBXO3, PAQR8, URI1, TDRD7, STYX, TRIM36, MYBL2, MRPL46, NFIB, PARD6A, IL24, NPY5R

Column: peerj-13-20467-s006.xlsx-c5_go_v2023_2_Hs_symbols-Unnamed_578
Genes (286): PPP3CA, TLR4, MARCO, HADH, PRDM16, TP53I3, NUCKS1, HHEX, SLC39A10, FAP, PLA2G1B, MESP1, NFATC2IP, TGFBR3, IL9, PSKH2, MARCKS, MARK1, TRAF4, KCNJ10, TRIM41, PDGFA, P4HA2, TNFAIP6, MS4A1, USP32, FRY, VPS11, PARD6B, GIGYF2, FZD7, MMRN2, ZAP70, KCNJ12, ODF1, LY9, HOXA5, HSPA9, HMGB1, TRIP13, PPIA, LIN28A, PARP1, PIK3C3, RBM38, NFIB, HOXD9, MED18, GLYATL2, PVALB, PABPN1, LRRC19, L3MBTL3, MEIS2, RERE, JCHAIN, PKD1L3, THOC1, SH3BP4, PDE4DIP, TCEA1, PSME2, SMG6, ITGAV, GOLGA8T, STAR, XDH, PSMA5, ITIH3, RBM14, GATA3, RAB7B, PDIA3, MESP2, ST8SIA6, PLK3, PDIA5, MAPK15, XK, WNT7B, JAG1, HOXA13, ZAR1, STX3, PRKAB1, SH3BP5, MOS, USPL1, KRT6C, SOX9, TENM2, KITLG, NUDT14, PPP3R1, GET4, FSTL1, EHD1, RNF111, MLYCD, SRC, MT3, NF1, HLA-DQB1, YAP1, OTX2, H4C13, HTR7, NME6, MARK4, NRN1, SNX30, XRCC5, PTP4A1, IQSEC1, TOX, TRMT61A, SCFD2, STK4, MDM2, IL23A, ROPN1B, UFL1, F2RL1, GIPR, LRP1, NLRC4, GPM6B, RGS6, TNNC1, RHCG, GJB6, UTRN, RIOK3, RBBP7, RPUSD2, POLR3H, NSUN5, MGAT2, TRPC4, IL12B, PPP2CA, NLRP2, POLR3GL, NR6A1, TMEM59L, RFPL4A, MYO15A, FGFR3, SH3GLB1, TAOK1, ST3GAL3, PRDM13, OR51I2, SPAG6, TRIM39, GDAP2, LDB1, GDF9, UBE2B, NRP1, GDPD5, TRPM3, PPFIA1, PPTC7, KRTAP5-3, P2RX2, PEX5, IL4, SLC25A31, NOG, MYH11, MRPL53, PIK3CA, GNA11, PDK3, USP6NL, NALCN, RPGRIP1L, IST1, RNASE7, SLC46A1, TEX13A, PMVK, PREPL, TP53, TMEM150A, PCP4, NFAM1, TRPV1, USP26, SLC6A17, NCSTN, RAB22A, POFUT3, MARCHF8, PANX2, RAD51C, MRPL30, HFE, SLC39A12, GOT2, GMFB, MBIP, PTPRS, UPF3A, NFKBIB, NTSR2, PXK, TCHP, NQO1, SMAD7, IL3, TIAM1, MAPK9, HOXC8, FBXO31, RAB27A, MAPKAPK2, SRF, PNP, FAM32A, GATA1, RET, IL23R, PDGFRB, PRTG, TNFAIP3, RAMP3, NR4A3, IL1B, PFDN2, KLF15, UGDH, NGEF, VTI1A, STAT3, ROCK1, WNK1, HOXB6, PCNT, FOXN1, SENP6, STXBP1, XNDC1N, IL31RA, LEPR, TRIM37, ITGAM, GCNT1, GPR15LG, MAN1B1, ORAI1, PPP2R3C, GOLGA2, EBP, TRPM2, MIGA1, MRPL47, PRDM11, PIAS4, LBH, HCN1, IL33, TRPC1, SNAPIN, SUFU, RAC2, TOP2A, SYT3, GREM1, TP63, MTM1, NEO1, PTPN1, H1-0, MLLT3, PPT1, MINK1, SEMA4A, OR51M1, MAPK1, HTR2C, CNOT12, SMARCC2, FYN, PPP1R9A

Column: peerj-13-20467-s006.xlsx-c5_go_v2023_2_Hs_symbols-Unnamed_579
Genes (289): MYO16, GPR183, RRAS, HOXB7, PELP1, ITIH4, PPFIA2, KRT7, USH1C, XPA, FBXL15, LRRK2, IL34, ITGB1, NALF1, PYCARD, PTPN11, PITHD1, STARD3, VPS13D, IL4I1, TMEM38B, NEXMIF, RPUSD3, NFATC3, MED19, IL13, PRKAB2, MGA, SNX3, STAT5A, IRS2, H4C14, HHIP, KCNJ13, TSGA10, RCC1, LIN28B, SLC39A11, PARP11, TLR9, NOS3, PSTK, SREBF1, MARVELD3, NFASC, SHC1, PDLIM1, FZD7, IL31RA, SNAPIN, GPAA1, SLC39A13, RAB29, POLE3, NDE1, TRAF5, RIPK2, KLHL31, RAB9A, FBXO32, ROCK2, PKD2, NFKBID, TEX13B, XBP1, SYNE3, MTF2, SLC46A3, METTL13, PRUNE1, PNPLA1, RAF1, GRHL2, HSPD1, MT-ATP6, GOLGB1, GOLGA6A, PPIB, SLC6A3, PDPK1, TNKS2, MCAM, PLAUR, ITGAV, MRPL32, SH3GLB2, PRCP, HTT, NUDT15, SCG5, RNASE8, HCN3, SEMA7A, TRMT61B, VTI1B, P4HA3, KIF2A, PRDM15, NRN1L, NFKBIA, SEMA5A, JAK1, UBXN2B, IL6, NR1H4, MATR3, GGT1, VAV3, TRIM67, PAK1, GATA3, OVOL1, MGAT3, NRXN1, SPAG9, TPST1, LAMP2, POMC, PPP1R9B, XRCC6, TP53TG5, MAP3K5, MVP, SMARCD1, TRPV2, TMEM79, RAB23, SNX32, YEATS2, TCEA2, USP8, MARCO, PLA2G2A, UTP11, PDZD2, IL24, THY1, RBPJ, RHOT1, TPR, PRDM4, PDGFB, TRPM4, MDM4, FGFR4, RANGRF, ECH1, GLI1, PTPRT, TNFRSF14, MST1R, NLRP2B, VAMP2, PPP2R1A, ILK, NOLC1, ORMDL3, RFPL4AL1, PSME3, SLC26A3, METTL23, SRF, RGN, STXBP1, TRIM38, NFAM1, TTBK2, TP53BP2, PIBF1, HLA-DQB2, NUDT1, YBX3, POLR3H, PRAM1, PRF1, HOXA7, HTR3A, LRP5, SH3GL1, IL1RAP, FRYL, SUMO1, GMFG, WNT9A, FTH1, SH3BP5L, PDIA6, F3, LCOR, STMN3, PXK, EHD2, RBM39, GPRASP1, PIK3CA, LDB3, TIFAB, UFM1, KRTAP5-4, ROPN1L, PHB1, FZD5, RNF112, PRDM14, HAP1, LFNG, MIGA2, TRPC5, PARD6G, HFM1, MRPL48, MAPK11, RAD51D, TCP1, GABARAP, PFDN4, MSX2, NXPH2, TP53, HOXA5, OR51Q1, HPRT1, H1-1, TRIM5, ZC3H12A, SEPTIN4, FUT2, TBC1D21, PANX3, GIT1, PPP3R2, TH, FAM3B, PTPN1, PDE3A, USP33, SRGAP2, ODF2, PDLIM4, LYN, MYH3, RET, KLF16, NRIP1, YY1, SRCIN1, HSF1, GCNT2, MARS1, TNFRSF11A, FOXP1, MCIDAS, NSD1, MMS19, PSMA6, MARK2, TOPAZ1, SYT4, HMGB2, NLRC5, RGS7, GJA1, NGF, MAPKAPK5, GATA4, TNNI1, GM2A, GDNF, POLR3K, MAPK3, STEAP2, MBLAC1, MRPL54, GDF10, KCNK4, PRDX6, NT5C3B, SMARCA2, MOAP1, PPP6C, P2RX3, IMMP1L, ST3GAL4, GFI1, UPF3B, GNA12, IL27RA, KAT5

Column: peerj-13-20467-s006.xlsx-c5_go_v2023_2_Hs_symbols-Unnamed_580
Genes (287): RCC1L, RAD52, HSPG2, TTC12, TP73, FZD9, PHLDA2, TPST2, MT-ATP8, GNA13, PROCA1, NUDT15, TBCB, TPD52, TTBK1, HSPA1A, MAPRE1, MTDH, NOTCH1, TEK, LYPLA1, RHOT2, SLC39A9, TP63, TAF10, POU1F1, MRPL49, CIMAP1A, KCNJ8, MED20, RNF113A, STOX2, SYNGAP1, RBM4, PREX1, ECHDC1, MYO18A, SYAP1, IL1RAPL1, PRKACA, LAMP3, PHF1, RHBDL3, MITF, USP34, LEF1, PPT1, KIF2B, SRR, NALF2, FANK1, TNFRSF18, ITGA1, GRIN1, UFSP2, GPR21, STARD4, SERPINB4, NTSR1, PARK7, MGAT4A, MAS1, PPP3CA, F7, HPGD, ITGB1, KNDC1, PPIL2, NLRP1, TRPV1, RAB24, PRICKLE1, FBXO33, NEXN, SLC39A12, MAPK8IP1, YJU2, UQCC2, PRAP1, PER2, YWHAH, PTPN20, MIDEAS, FBXL7, GADD45A, MBD1, RNASE9, IL25, LDB1, NFKBIZ, MAPK14, KCNJ14, TNFRSF13B, PRDM16, SMARCA4, NLRP3, PSMA7, OVOL2, NUDT16, PLA2G2C, TSNAX, RNF125, RFX2, PQBP1, MNAT1, TMSB4X, PIWIL1, TRPM5, FSCN1, PRXL2A, VDAC1, IL33, HOXA9, LRP6, TMBIM6, HAX1, NTN1, RPUSD4, SNX33, HIC1, OR51S1, OS9, GJC2, SEMA6A, NGFR, PCLO, XPC, MAPK8, NFKB1, PARP2, PSMG2, PKD2L1, PTK2, GJB2, TRPC6, ROS1, VDR, USH1G, GCNT3, EHD3, TLR2, P2RX4, MDK, SIRT1, POLR3K, ITIH5, JAK2, MFRP, GOLGA6B, PDGFD, RAB3A, LMNA, IL15, INS, IMMP2L, GRB2, SLC26A6, WNT9B, PDX1, SMARCD2, HCRT, NSMCE2, GGPS1, PPP1CA, MYADM, PTPRC, P4HB, OR51L1, YOD1, TICAM1, GPAM, MSX1, HMGN1, PDLIM2, PLCG2, NGEF, SUMO2, TRPV3, GATA5, MCEMP1, PRKAA1, THAP7, TRIM56, SLC6A4, STK11, GLI2, RAB9B, IL4, KRTAP5-5, SRGAP2C, ITGB1BP1, SHMT1, PNPLA2, RCC2, GFAP, HS6ST1, H4C15, H1-10, KRT71, SRPX2, NR2E1, MCPH1, GKAP1, ST3GAL5, LSM14A, RAB13, STAT5B, HLA-DRA, MTHFR, OGFOD1, GOLIM4, GNAQ, STEAP4, TOP1, PYDC1, GNAI3, PRDX1, MYH6, SLC47A1, MBTD1, MBD2, TRIM39, NFATC4, KLF17, POLRMT, TNC, RASA3, MLLT6, GDF15, VCP, MECP2, TNNI3, ZC3H12A, MRPL55, NFATC1, ITGB3BP, MOV10, NXPH3, VPS28, PIK3CB, POMT1, PDPR, ZC3H12D, PGA3, IL2RA, NRP1, TRAF6, SH3TC2, PFDN5, IL6ST, HTR3B, RGCC, YWHAG, FOXP3, TEX13C, SH3RF1, SNCA, HMGB2, TRMT9B, SH3GL2, KCNMB1, RRM1, THY1, FZR1, UCHL1, HOXB8, NDEL1, SCRIB, UTP14A, NOP53, RP1, RABL3, MRPL33, PIK3C3, SPART, LGALS1, MARS2, FUT3, YKT6, TCEA3, PDE5A, HYCC1, FGR, TRIM27, PRDM5, RBPMS2, RGS8

Column: peerj-13-20467-s006.xlsx-c5_go_v2023_2_Hs_symbols-Unnamed_581
Genes (291): TLR4, FSIP2, SHOC2, TNF, FICD, TMED2, HCAR2, NF2, PLA2G2D, ITGB2, MGAT4B, MAT1A, MKKS, IL36R, ZC3H4, RGMA, PLK1, HMGN5, XRCC1, PREX1, MEIS2, SPAST, NFE2L2, PARM1, SERPINE1, MCFD2, MED21, VPS35, MAPK3, RAB3B, ITGA2, SH3RF2, GNPDA1, GRIN2A, MAVS, PRKACA, SLC47A2, JADE1, NLRP10, TBCD, MBTPS1, GHRH, MT-CO1, TRPM6, OVOL3, RAMP2, TRAF3IP2, JCAD, NLRP4, GPR3, PTK2B, LRRK2, TPI1, KIF5B, PIK3R1, SLC5A1, SYS1, MT3, HTR3C, GNE, H4C16, TEX13D, RDX, SAXO6, REM1, TAF8, GCNT4, TES, FUT4, KIF2C, RBM41, NXPH4, HMX3, PDGFRA, MUL1, FPR1, PGA4, VIM, NRP2, STAR, IL2RB, MC1R, RHOT1, PDLIM3, SNX4, TTC21B, FBXO31, LAPTM4B, GLDN, SUFU, HOXB9, NT5E, MSN, LPL, SMARCC1, PRKAA2, FADD, GLI1, TRPC7, PPP1R11, POU4F1, NUDT16L1, SDCBP, VEGFA, ZFP91, PDPN, ZAR1, MAPK9, TNNT2, PCOLCE, H1-2, PTPN22, MECP2, RAC2, IL5, NFX1, SLC39A13, RPTOR, TRIM4, PRKCD, RGS9, VMP1, PRG4, P2RX5, RGS14, TRMU, USP16, GJB6, STK4, YWHAZ, NHERF1, UNC13A, UGCG, TRIM32, RP1L1, ING1, ZC3H12A, SNX3, PIWIL2, STAT6, PSEN1, MYO18B, NCS1, ILRUN, RAB25, ODF4, GLI3, HIF1A, KRTAP5-6, PRORP, ST3GAL6, NPHP3, TICAM2, ECHDC2, TTC36, NR4A2, TENT5C, TRPV4, G6PC2, KRAS, TIAM1, STING1, KCNQ1, LTA, MTHFD1, STK11, PES1, MYH7, NUDT17, TRIM28, PPP1CC, TNFRSF13C, GATA6, HSP90AA1, ZC3H14, FBXO38, P4HTM, RAB17, SMARCD3, SPOCK1, IL26, INSL3, UTP14C, TRIM6, PTPRJ, TP73, MFSD2A, HTR3A, LYZL6, STAT3, IRAK3, VANGL2, POLRMT, RNF135, MAPRE2, MRPL34, MIER1, LDB2, PIK3CD, FAP, MLXIPL, PKD2L2, GREM1, NGF, WASHC4, HOXB3, NDN, SERPINB9, SVIP, IL18, NUGGC, PRMT5, NPAT, PDZK1, PIBF1, GBP1, GOLGA6C, GGT1, TREM2, USP35, GOLPH3, KCNJ15, PARVA, SHANK3, SH3GL3, MRPL57, PSRC1, NTNG2, MYCBP2, PNPLA3, PFDN6, RNF213, GDI1, HLA-DRB1, NFKB1, PSMA8, IFT122, HSPA1B, WT1, PRICKLE4, PPBP, OR51M1, GNA14, PECR, PRDM2, RMDN3, THRA, PRKACB, TNFSF14, SLC26A8, PATZ1, PI16, TPPP, LEMD2, HPN, RRP1B, MORF4L1, OSBP, TSNAXIP1, KRT72, KLF18, POTEE, YWHAG, SRM, RNF169, LGALS3, TOP1MT, OR51T1, ITPR1, SLC6A6, RDH13, PYDC2, G6PD, EHD4, MARCHF1, SKP1, NGFR, GADD45B, MRPL50, ITIH6, SYBU, MBD3, IL34, HCRTR1, MIXL1, PRDX2, RTN1, RAD54B, OGT, GPAT2, FTHL17

Column: peerj-13-20467-s006.xlsx-c5_go_v2023_2_Hs_symbols-Unnamed_582
Genes (290): PSG9, NRBP2, PTEN, TRPM7, SLC39A14, HSPA2, OGG1, SPG11, GLRB, XRN2, INSL4, GBA1, IL2, S100A7, NFASC, PIK3CA, OPN1LW, RHOT2, WASHC5, TMEM161A, VASP, MCM7, EHHADH, RHOA, ZC3H18, PIK3CG, TOMM70, VPS11, NINJ1, IL27, INAVA, TRPV5, HTR3B, IL4, TRIM62, HCRTR2, GKN2, PPP1R1B, JMJD8, NFIL3, JTB, VPS9D1, TSPO, GADD45G, OOEP, KLF2, RP2, GNA15, OR51Q1, MPC2, RAB38, UTP15, TNNC1, PEDS1, GNPTAB, IFT140, HOXB4, KRTAP5-7, NTRK1, LGALS9, GOLPH3L, MED22, NUDT18, PASD1, TRIM40, STMN1, RAB3GAP1, KIR2DL4, SLC4A1, PRKACA, SIK2, REEP1, GABARAP, MT3, MAPK7, MYO19, VIM, UGT1A1, SH3RF3, PIWIL3, SRR, FIGN, IL1B, TRAT1, TMEM108, HRAS, SUCLA2, MRPL58, MEN1, RSRC1, RAD54L, ZFYVE28, NIBAN2, GRIA1, GLI2, LEF1, CIMAP3, ITGB3, ZEB1, TOP2A, PPFIA3, PSMB1, MTHFD1L, NLRP2B, NDUFA1, IL6, TET1, PRKCE, MKLN1, SH3KBP1, GHRHR, RNF31, PFN1, ECHDC3, YY1, SLC5A3, TNFSF18, NDNF, TBCE, THOC2, SMARCE1, MTDH, MGAT4C, SLC2A14, FAS, TESK1, KRT73, MGAT3, FTL, NPM2, PRKACG, SMARCD1, ST6GAL1, G6PD, RNASEK, GOLGA6D, H1-3, MCOLN1, MYOCD, FBXO39, SYVN1, MC4R, PGA5, NFKBIL1, TJP2, PAX5, STOX1, PLPP3, PRKCA, MT-CO2, TPK1, LAPTM5, KSR1, P2RX6, TSPAN8, STK24, XRCC2, GCNT1, TNFRSF14, PRKCD, SNX5, MECP2, ZFYVE1, USP36, RAG1, SERPING1, POU4F2, GGT5, KCNJ16, IFT56, PREX1, SULF1, RAB26, RAMP3, SPP1, MAPKAPK5, MRPL35, ITGA2B, YWHAZ, PTK6, MYL2, PDLIM4, PLA2G2E, FAM107A, RNF185, SLC6A9, IL2RG, PRKCI, MBIP, PDGFRB, KIF3A, LTF, OR51V1, VSIR, MKX, FPR2, MX1, POP1, PEX14, PAK1, GFER, PTPN3, FSTL4, PNPLA8, TRPM2, OTUD7B, HCLS1, MIER2, PARN, NUDT12, MPHOSPH10, NRXN1, GRIN2B, TTN, HSP90AB1, TPD52L1, TPR, PIK3R2, SHISA6, MAP3K5, HOXC10, RIMS1, RFPL1, PRAME, PRDM5, RTN3, RELA, PGM5, HTR3D, HNF4A, HIF1AN, PA2G4, TRIM37, QARS1, TAL2, NUGGC, SERPINF1, GLIPR2, UNC13B, GCNT7, SYN1, MRPL51, UACA, FBXO4, PFKFB2, MBTPS2, PARVB, PKDREJ, PF4, SLAMF8, RBM42, PRKAR1A, RGS4, RNF2, MED1, NPPB, STRA6, NHLRC2, TRAF6, FUT5, MAPRE3, TM7SF3, H4C2, MBLAC2, LTA4H, STARD4, MARCHF2, HMX2, ITPRIP, NLRP6, ISG15, INPP5F, POTEF, TIGIT, LRP3, WNK1, RAB29, LEO1, TRNT1, SEC13, GPD2, MKS1, KCNQ3, TAMALIN, GNPDA2, SNX33, HLA-DRB3, GPR68, PROP1, MLYCD
